Paper: PMC5359599
Source: Rummagene, which extracts columns of genes from supplementary tables. Genes are given as human symbols even where the study used another organism, and not in the table's order.

Column: srep44867-s2.xls-Sheet4-Protein-coding_genes_and_lncRNAs_regulated_by_nortriptyline_and_co-expressed_with_extracellular_matrix_genes
Caption: Supplementary Dataset 1
Genes (49): ADAMTS1, ADAMTS15, ADAMTS2, ADAMTS5, ADAMTS7, ADAMTSL1, ANXA2, CCDC80, CCN2, CD248, COL12A1, COL14A1, COL1A1, COL1A2, COL3A1, COL4A1, COL4A2, COL5A1, COL5A2, COL6A1, COL8A1, CRISPLD2, DCN, ECM2, EFEMP1, EFEMP2, ELN, FBLN1, FBLN2, FBN1, HSPG2, LAMA2, LAMB1, LAMC1, LOX, LOXL1, MAMDC2, MATN2, MFAP5, NID1, NID2, PODN, POSTN, PRELP, SPARC, THBS1, THSD4, TIMP3, TNC
